Source: Rummagene, which extracts columns of genes from supplementary tables. Genes are given as human symbols even where the study used another organism, and not in the table's order.

Genes (15): GC, SOD3, SFTPB, HHIP, MMP1, GSTM1, IL1RN, TNF, MMP9, SERPINE2, SERPINA3, EPHX1, GSTP1, HMOX1, TGFB1
Column: gm112.nxml--Gene
Caption: genetic associations that have been replicated in independent patient populations are summarized in Table **2**  Genetic associations of COPDCHRNA3/5EPHX1GCGSTM1GSTP1HHIPHMOX1IL1RNMMP1MMP9SERPINA3SERPINE2SOD3SFTPBTGFBTNFA

Paper: PMC2808747
